Paper: PMC8844827
Source: Rummagene, which extracts columns of genes from supplementary tables. Genes are given as human symbols even where the study used another organism, and not in the table's order.

Column: mmc4.xlsx-Original_data-Gene_symbol
Caption: test. ∗p< 0.05; ∗∗p< 0.01; n.s., not significant. See also Figures S4, S5, and **Table S3**  Table S3 BioID-mediated AP-MS of DTX2, related to Figure S5
Genes (1209): A2ML1, AAK1, AARS1, AASDHPPT, ABCC10, ABCF1, ABCF2, ABLIM1, ACACA, ACACB, ACAT2, ACIN1, ACLY, ACOT1, ACTA1, ACTBL2, ACTG1, ACTN4, ADAR, ADD1, ADD3, ADGRF1, AFDN, AGFG1, AGO2, AHCTF1, AHCY, AHCYL1, AHDC1, AHNAK, AHNAK2, AHSA1, AIPL1, AKAP1, AKAP13, AKAP8, AKT1S1, ALDOA, ALDOC, ALPP, ALX1, ALYREF, ANKHD1, ANKRD28, ANKS1A, ANP32E, ANXA1, ANXA2, ANXA3, ANXA5, ANXA6, AP2B1, AP3S1, APBB1, APEX1, API5, APRT, ARCN1, ARF1, ARFGAP1, ARFGAP2, ARFIP2, ARGLU1, ARHGAP12, ARHGAP29, ARHGAP32, ARHGAP35, ARHGDIA, ARHGEF11, ARHGEF16, ARL6IP5, ARMC9, ASAP1, ASF1B, ASNS, ATG3, ATIC, ATP1A1, ATP2A2, ATP2B1, ATP2B4, ATP5F1A, ATP5F1B, ATP6V1A, ATXN1, ATXN2, ATXN2L, BAIAP2, BASP1, BCAP31, BCAR1, BCAR3, BCCIP, BCL9, BCL9L, BCLAF1, BCOR, BICD2, BLVRA, BMP2K, BOD1L1, BRAT1, BSG, BUB3, BUD13, BZW2, C19orf33, C1QBP, C1orf35, C1orf52, CAB39, CAD, CALM3, CALML3, CALR, CALU, CAND1, CANX, CAPZA1, CASP9, CAST, CBR1, CBS, CBX3, CBX5, CBX8, CC2D1A, CC2D1B, CCAR1, CCDC102A, CCDC120, CCDC124, CCDC43, CCT2, CCT3, CCT4, CCT5, CCT6A, CCT6B, CCT7, CCT8, CD2AP, CDC37, CDC42, CDK2, CDK7, CDV3, CEBPB, CELF1, CENPV, CEP170, CEP41, CEP43, CEP55, CEP85, CFAP36, CFL1, CGN, CHAMP1, CHD1, CHERP, CHMP1A, CHMP2B, CHMP4A, CHMP4B, CHMP5, CIAPIN1, CIC, CKB, CLIC1, CLINT1, CLTC, CNN2, CNN3, CNNM4, CNOT1, CNOT12, COBLL1, COPA, COPB1, COPB2, COPE, COPRS, COPS3, COPS7B, COPZ1, COQ6, CPS1, CPSF2, CPSF6, CPSF7, CRIP2, CRK, CRKL, CROCC, CRTC2, CRTC3, CSDE1, CSE1L, CSK, CSNK1A1, CSNK1D, CSRP1, CTBP1, CTNNB1, CTNND1, CTSF, CTTN, CTTNBP2NL, CUL4B, CXADR, CYTH1, DAB2, DAG1, DBNL, DCBLD1, DCP1A, DCTN2, DCTN5, DDX17, DDX21, DDX39B, DDX3X, DDX42, DDX46, DDX5, DDX6, DFFA, DHX15, DHX36, DHX9, DIDO1, DIS3, DLX6, DNAJB1, DNAJC9, DNASE1L3, DNM1L, DPYSL2, DSG2, DSP, DTX2, DUSP12, DUT, DYNC1H1, DYNC1LI2, ECHDC1, EDC3, EDC4, EDF1, EEF1B2, EEF1D, EEF1E1, EEF1G, EEF2, EFHD2, EFNB1, EFTUD2, EGFR, EGLN1, EHD1, EIF2S2, EIF2S3B, EIF3A, EIF3C, EIF3D, EIF3G, EIF3J, EIF4A1, EIF4B, EIF4E2, EIF4G1, EIF4G2, EIF4H, EIF5, EIF5A, EIF6, ELAVL1, ELP1, ELP2, EMD, EMG1, ENO1, ENO2, ENO3, ENSA, EP300, EPB41, EPB41L1, EPB41L4B, EPB41L5, EPC1, EPN2, EPN3, EPRS1, EPS15L1, ERBB2, ERBIN, ERCC6L, ESRP2, ESS2, ESYT1, ESYT2, ETNPPL, ETV3, EVPL, EWSR1, EXOSC9, EYA4, EZR, FAM111B, FAM120A, FAM135A, FAM171A2, FAM50A, FARSA, FASN, FBRS, FBXO30, FDPS, FEN1, FERMT2, FGD1, FGD6, FHL1, FIP1L1, FKBP15, FKBP3, FLNA, FLNB, FLVCR1, FLYWCH2, FNBP1L, FPGS, FREM1, FRG1, FSCN1, FTSJ3, FUBP1, FUBP3, FUS, FXR1, FXR2, G6PD, GANAB, GAPDH, GATA6, GATAD2A, GBF1, GDI2, GFPT1, GIGYF1, GIGYF2, GLMN, GLRX3, GMIP, GPATCH1, GPI, GPKOW, GPN1, GPRC5A, GPS2, GSE1, GSPT1, GSTK1, GTF2A1, GTF2B, GTF2E1, GTF2E2, H1-2, H1-5, H2AC14, H2BC13, HAT1, HBS1L, HCFC1, HDAC2, HDGF, HDLBP, HELZ, HIVEP2, HLA-A, HLA-C, HMGA1, HMGB1, HNRNPA0, HNRNPA1, HNRNPA2B1, HNRNPA3, HNRNPC, HNRNPD, HNRNPF, HNRNPH1, HNRNPH3, HNRNPK, HNRNPL, HNRNPM, HNRNPR, HNRNPU, HNRNPUL1, HOXA13, HOXC10, HP1BP3, HPCAL1, HS1BP3, HSD17B4, HSP90AA1, HSP90AB1, HSP90B1, HSPA1B, HSPA4, HSPA5, HSPA6, HSPA8, HSPA9, HSPB1, HSPD1, HSPE1, HSPH1, IDH1, IDI1, IGBP1, IGF2BP1, IGF2R, IK, ILF2, ILF3, ILKAP, ILRUN, INPPL1, IPO5, IPO7, IPO8, IPO9, IQGAP1, IST1, ITGB1, ITGB6, ITPRID2, JMJD1C, JPT1, JPT2, JUNB, JUP, KDM2B, KDM3B, KHDRBS1, KHSRP, KIAA0319L, KIAA1143, KIAA1217, KIAA1671, KIAA1755, KIF13A, KIF23, KIN, KIRREL1, KLF3, KMT2A, KPNA1, KPNA2, KPNA3, KPNA4, KPNA6, KPNB1, KRT18, KYNU, L3MBTL3, LAMTOR1, LARP1, LARP4, LARP4B, LARS1, LASP1, LATS2, LBR, LDB1, LDHA, LDHB, LEMD3, LGALS3, LGI1, LIMA1, LIMCH1, LIMD1, LLGL1, LLGL2, LLPH, LMNA, LMO7, LONP1, LPP, LRBA, LRP8, LRPPRC, LRRC59, LRRC7, LRRFIP1, LSG1, LSM14B, LSR, LTV1, LUC7L2, LUZP1, LZIC, MAGED2, MAGOH, MAGOHB, MALT1, MAMLD1, MAP4, MAP4K3, MAP7, MAPK1IP1L, MARK2, MASTL, MATR3, MAVS, MBNL1, MCCC1, MCM3, MCM3AP, MCM4, MCM6, MCM7, MDC1, MDH1, MDH2, MECOM, MED15, MEF2D, MICALL1, MIDEAS, MIF, MISP, MKI67, MNT, MOCS2, MPRIP, MPZL1, MRE11, MSH2, MSH6, MT-CO2, MTDH, MTHFD1, MTMR12, MUC13, MYBBP1A, MYH9, MYL6, MYO1E, MYOF, MYPN, N4BP3, NAB1, NACA, NACC1, NAMPT, NAP1L1, NAPG, NAT10, NAV1, NCAPG, NCEH1, NCK1, NCOA2, NCOA3, NCOA5, NCOR1, NCOR2, NDC1, NEBL, NECAP2, NECTIN2, NECTIN3, NELFE, NES, NEXN, NFIA, NFIB, NFIC, NFIX, NHERF1, NIBAN2, NKX2-5, NLRP10, NME2, NOL6, NONO, NOSIP, NOTCH1, NOTCH2, NOTCH3, NPEPPS, NPM1, NPM3, NR3C1, NR4A2, NSFL1C, NT5DC1, NUCLEOLIN, NUDC, NUDCD2, NUDT21, NUDT5, NUFIP2, NUMA1, NUMB, NUMBL, NUP107, NUP133, NUP153, NUP155, NUP160, NUP205, NUP35, NUP42, NUP43, NUP50, NUP58, NUP62, NUP85, NUP88, NUP93, NUP98, NXF1, NYAP2, OCIAD1, ODR4, OTX1, P4HB, PA2G4, PABIR2, PABPC4, PACSIN2, PAF1, PAICS, PAIP1, PAK2, PALD1, PALLD, PALM, PALS1, PAPOLA, PARD3, PARD3B, PARK7, PARN, PARP14, PATJ, PAXBP1, PBK, PC, PCBP1, PCBP2, PCCA, PCDH1, PCF11, PCMT1, PCNA, PCNP, PCYT1A, PDAP1, PDCD4, PDCD5, PDCL3, PDE4DIP, PDIA3, PDIA4, PDIA6, PDLIM1, PDLIM3, PDLIM5, PDLIM7, PDS5A, PDXDC1, PDXK, PEA15, PEPD, PFDN2, PFKP, PFN1, PGAM1, PGK1, PGM1, PHB1, PHF21A, PHF3, PHGDH, PIAS1, PIAS2, PIAS3, PICALM, PIH1D1, PIK3C2A, PIK3C2B, PIK3R6, PIKFYVE, PITX3, PKM, PKP2, PKP3, PKP4, PLA2G4A, PLEC, PLEKHA5, PLEKHA7, PLIN3, PLS3, POLDIP3, POLR1F, POM121, POM121C, PPA1, PPAT, PPFIBP1, PPIA, PPIB, PPIL2, PPIL4, PPIP5K2, PPM1G, PPME1, PPP1CA, PPP1CB, PPP1CC, PPP1R10, PPP1R12A, PPP1R14B, PPP1R18, PPP2R1A, PPP4R3A, PPP4R3B, PPP6R1, PPP6R2, PPP6R3, PRCC, PRDX1, PRDX2, PRDX3, PRDX6, PRKD3, PRKDC, PRMT2IP, PRMT7, PRPF31, PRPF4, PRPF40A, PRR12, PRRC2A, PRRC2B, PRRC2C, PRUNE1, PSMC2, PSMC4, PSMC5, PSMC6, PSMD11, PSMD12, PSMD4, PSMD5, PSMD6, PSME1, PSME2, PSME3, PSME3IP1, PSMG1, PSMG3, PSPC1, PTBP1, PTMA, PTMS, PTPN1, PTPN11, PTPN12, PTPN14, PTPN23, PUM1, PUM2, PUS7, PXN, PYGL, PYM1, R3HDM1, RAB10, RAB1B, RAB27A, RAB6B, RAB7A, RACGAP1, RACK1, RAD54L2, RAI1, RAN, RANBP1, RANBP2, RANBP3, RANGAP1, RAPGEF6, RASAL2, RAVER1, RAVER2, RBBP4, RBBP6, RBBP7, RBM10, RBM12, RBM12B, RBM14, RBM17, RBM22, RBM25, RBM27, RBM33, RBM39, RBM4, RBM47, RBM6, RBM7, RBMS1, RBMS2, RBMX, RC3H1, RDX, RELCH, RFC1, RFC4, RFX7, RGPD3, RHBDD3, RHEB, RIF1, RIPK2, RNPS1, ROR2, RP9, RPA1, RPAP3, RPL10, RPL10A, RPL11, RPL12, RPL13, RPL13A, RPL14, RPL15, RPL17, RPL18, RPL19, RPL22, RPL23, RPL23A, RPL24, RPL27A, RPL29, RPL3, RPL35, RPL36, RPL4, RPL5, RPL7, RPL7A, RPL8, RPLP2, RPN1, RPN2, RPRD2, RPS10, RPS11, RPS12, RPS13, RPS14, RPS15A, RPS16, RPS17, RPS19, RPS2, RPS20, RPS21, RPS24, RPS25, RPS26, RPS27, RPS28, RPS3, RPS3A, RPS4X, RPS5, RPS6, RPS7, RPS8, RPS9, RPSA, RPTOR, RRAGA, RRM2, RTF2, RTN4, RYR3, S100A10, S100A13, S100A4, SAFB, SAFB2, SAMHD1, SAP30BP, SARNP, SART1, SART3, SCAF8, SCRIB, SCYL1, SDCBP, SDE2, SEC13, SEC16A, SEC22B, SEC23IP, SEC24A, SEC24B, SEC31A, SEC61G, SENP1, SEPTIN2, SEPTIN9, SERBP1, SERPINH1, SET, SF1, SF3A1, SF3B1, SF3B2, SFPQ, SH2D4A, SH3BP4, SH3D19, SH3KBP1, SHB, SHC1, SHROOM3, SIX4, SKI, SKP1, SLC16A3, SLC1A5, SLC25A13, SLC25A3, SLC25A5, SLC25A6, SLC2A1, SLC30A1, SLC30A5, SLC30A6, SLC35A2, SLC38A1, SLC38A2, SLC39A14, SLC39A6, SLC3A2, SLC4A1AP, SLC4A7, SLC6A9, SLC7A5, SLITRK5, SLK, SLTM, SMAP1, SMARCA5, SMARCAD1, SMC2, SMNDC1, SNAP23, SNAP29, SNCA, SND1, SNRPC, SNRPD1, SNRPD3, SNW1, SNX1, SNX2, SNX3, SNX5, SNX8, SNX9, SON, SORBS2, SORBS3, SOWAHC, SPAG7, SPART, SPDL1, SPG21, SPR, SPTAN1, SPTBN1, SQSTM1, SRA1, SRFBP1, SRP14, SRP54, SRP68, SRP72, SRRM2, SRSF1, SRSF11, SRSF2, SRSF3, SRSF7, SSB, SSBP2, SSR4, STAM, STAT1, STAT3, STAT5B, STAU2, STEEP1, STIM1, STIM2, STIP1, STMN1, STRAP, STRN, STRN3, STX10, STX6, STXBP5, SUB1, SUGP1, SUGP2, SUGT1, SUPT16H, SURF6, SVIL, SYNCRIP, SYNE1, SYNJ1, SYNPO, SYNRG, TAB1, TAB2, TACC2, TAF15, TAF9B, TAGLN2, TALDO1, TANC1, TAOK3, TARDBP, TASOR, TBL3, TBX1, TCERG1, TCF20, TCF3, TCF4, TCOF1, TCP1, TDRD3, TECR, TES, TEX264, TFAP2A, TFAP2D, TFCP2, TFIP11, TFRC, THOC2, THRAP3, TJP1, TJP2, TKT, TLE2, TLN1, TMCO4, TMEM201, TMEM209, TMEM263, TMOD3, TMPO, TMSB10, TMSB4X, TMX1, TNFRSF10A, TNIK, TNRC6A, TNRC6B, TNS3, TOMM34, TOP2A, TOP2B, TOR1AIP1, TOX4, TP53BP1, TPD52, TPD52L2, TPI1, TPM3, TPR, TPT1, TRAP1, TRERF1, TRIM24, TRIM25, TRIM28, TRIM29, TRIM33, TRIP11, TRIP6, TRIR, TRMT11, TSN, TSR2, TTC4, TTYH3, TUBA1C, TUBA4A, TUBB, TUBB4B, TUBB6, TUFM, TXLNG, TXNL1, U2AF1L4, U2SURP, UACA, UBA1, UBA5, UBAP2, UBAP2L, UBB, UBE2M, UGDH, UIMC1, UNC45A, UPF1, USP14, USP30, USP34, USP47, USP48, USP54, USP6NL, USP7, UTP14A, VAMP3, VAMP7, VAPB, VCP, VDAC2, VGLL3, VGLL4, VIM, VIPAS39, VPS13C, WARS1, WASHC2A, WDHD1, WDR33, WDR36, WDR44, WDR70, WDR73, WIPI2, WWTR1, XPO1, XRCC5, XRCC6, XRN1, XRN2, YAP1, YBX1, YBX3, YES1, YLPM1, YTHDF1, YTHDF2, YTHDF3, YWHAE, YWHAG, YWHAH, YWHAQ, YWHAZ, ZBTB2, ZC3H11A, ZC3H14, ZC3H4, ZC3H7A, ZC3HAV1, ZDHHC5, ZDHHC8, ZFAND4, ZFR, ZFYVE16, ZMAT2, ZMIZ2, ZNF148, ZNF185, ZNF207, ZNF281, ZNF326, ZNF384, ZNF609, ZNF687, ZNF703, ZW10, ZYX

Column: mmc4.xlsx-DTX2_proximal_proteins-Gene_symbol
Caption: test. ∗p< 0.05; ∗∗p< 0.01; n.s., not significant. See also Figures S4, S5, and **Table S3**  Table S3 BioID-mediated AP-MS of DTX2, related to Figure S5
Genes (180): ACACA, ACACB, ADD3, AFDN, AHCTF1, AIPL1, AKAP8, ARHGAP29, ARHGAP32, ARHGEF11, ATP2B4, BCL9, BCL9L, BCOR, CCAR1, CCDC120, CEBPB, CEP85, CHERP, CPSF6, CPSF7, CROCC, CRTC2, CRTC3, CTBP1, DAB2, DAG1, DCBLD1, DDX5, DLX6, DSG2, DTX2, EGFR, ELAVL1, EMD, EPN3, ERBB2, ERBIN, ESRP2, ESS2, ETV3, EWSR1, FAM111B, FIP1L1, FLYWCH2, FUBP3, GPRC5A, GPS2, GSE1, HLA-C, HNRNPA0, HNRNPA3, HNRNPD, HNRNPF, HNRNPH1, HNRNPM, HPCAL1, JMJD1C, JUP, KHDRBS1, KHSRP, KIAA0319L, KIRREL1, KPNA1, L3MBTL3, LAMTOR1, LATS2, LBR, LDB1, LEMD3, LLGL1, LSR, MARK2, MATR3, MBNL1, MCCC1, MCM3AP, MECOM, MED15, MPZL1, MT-CO2, N4BP3, NCOA3, NCOA5, NCOR1, NCOR2, NDC1, NECTIN2, NFIA, NFIB, NFIC, NFIX, NOTCH1, NOTCH2, NOTCH3, NUDT21, NUMB, NUP107, NUP133, NUP153, NUP155, NUP160, NUP35, NUP42, NUP50, NUP58, NUP85, NUP98, PATJ, PCF11, PFKP, PFN1, PIAS1, PIAS2, PITX3, PKP3, PKP4, PLEKHA7, POM121C, PRMT2IP, PRR12, R3HDM1, RAD54L2, RAI1, RAVER1, RAVER2, RBBP4, RBM10, RBM12B, RBM14, RBM27, RBM33, RBM4, RBM47, RBM6, RBMX, RFX7, ROR2, RPL27A, RPRD2, SCAF8, SEC16A, SENP1, SF1, SFPQ, SH3BP4, SHB, SHROOM3, SLC30A6, SLC4A7, SLC6A9, SLITRK5, SPART, SPG21, STIM2, STXBP5, SUGP2, TASOR, TCF20, TCF3, TFAP2A, TFAP2D, TMEM209, TNRC6A, TOR1AIP1, USP34, USP6NL, USP7, VAPB, VGLL3, WDR33, WWTR1, YAP1, YES1, YLPM1, ZBTB2, ZDHHC5, ZNF148, ZNF609, ZNF703
